Paper: PMC9636624
Source: Rummagene, which extracts columns of genes from supplementary tables. Genes are given as human symbols even where the study used another organism, and not in the table's order.

Column: 13020_2022_676_MOESM1_ESM.csv--Table_S1_Specific_primer_pairs_for_selected_genes
Caption: TsingKe Biotech based on the mRNA sequences obtained from the NCBI database (Additional file **1**)  Additional file 1: Table S1. Specific primer pairs for selected genes
Genes (5): CYP7A1, FABP1, CYP8B1, APOA1, ACTB
